Paper: PMC2928001
Gene lists read by software from the paper's tables and supplementary files (Rummagene). Names were converted to human gene symbols, whatever the organism studied; row order is not kept.

Column: 1471-2407-10-351-S6.XLS-QRY_ANNOTATION-GENE_SYMBOL
Caption: < 0.05 relative to the acetone control; complete results are presented in Additional File **6**  Additional file 6Table S4. Complete annotated gene-list from the microarray study  Click here for file
Genes (1264): A2M, AADAC, ABCC2, ABCC3, ABCC4, ABCC8, ABL1, ACAA1, ACADVL, ACBD5, ACHE, ACKR3, ACO1, ACOT7, ACOX1, ACP2, ACTN2, ACTR1B, ACVR2A, ACY1, ADAP2, ADAR, ADCY2, ADCY8, ADD2, ADGRE1, ADH1C, ADH4, ADH5, ADORA2A, ADORA2B, ADRM1, AFDN, AFF1, AFP, AGT, AGXT, AHSG, AKAP12, AKR1A1, AKR1C3, AKT1, ALAD, ALAS2, ALB, ALCAM, ALDH1A1, ALDH3B1, ALDOA, ALG3, ALPK2, AMFR, AMPD2, AMPD3, AMT, ANXA11, ANXA5, ANXA8, AP1B1, AP2B1, AP2M1, APC, API5, APLNR, APLP2, APOB, APOC2, AQP1, AQP7, ARG1, ARG2, ARHGDIB, ARID4A, ARL17A, ARL4D, ARL6IP1, ARR3, ARSA, ARSB, ASAH1, ASIC2, ATF2, ATF7, ATP1B2, ATP2B4, ATP4A, ATP5MC1, ATP5MC3, ATP5PB, ATP6V0B, ATP7B, AVPR1A, AXL, AZIN1, B4GALT1, BACH1, BAG1, BAG6, BCAP31, BCL2, BCL2L1, BCL2L2, BCR, BDNF, BEX3, BIRC3, BLMH, BLVRB, BMP7, BMPR1A, BNC1, BPGM, BPTF, BRAF, BRD2, BRPF1, BST1, BTG1, BTG3, BTK, C11orf71, C1QB, C2, C4BPA, C5, C6, C7, C8B, CAAP1, CACNB3, CALB2, CALD1, CALM1, CALM2, CANX, CAP1, CAP2, CAPN7, CAPRIN1, CAPZA2, CASP3, CAT, CAV1, CCDC120, CCL11, CCL18, CCNA2, CCND1, CCNG1, CCNH, CCR1, CCT3, CCT5, CCT8, CD14, CD164, CD1E, CD200, CD24, CD27, CD300C, CD37, CD40, CD44, CD46, CD47, CD48, CD52, CD59, CD68, CD74, CD79A, CD79B, CD82, CD83, CDH11, CDH3, CDH5, CDK11A, CDK4, CDK6, CDKN1A, CDKN3, CDR2, CELF6, CEP120, CETN2, CETP, CFAP44, CFB, CFP, CHAF1B, CHD1, CHGB, CHKA, CHML, CHN1, CHN2, CHRM1, CHRM3, CHRNA4, CHRNA5, CHRNA7, CIAO1, CKAP5, CKS1B, CKS2, CLCN2, CLCN3, CLCN6, CLIP1, CLK1, CLN8, CLU, CNGA1, CNOT8, CNTFR, COL11A1, COL18A1, COL1A2, COL2A1, COL3A1, COL4A1, COL4A2, COL4A5, COL5A1, COL5A2, COL6A1, COL6A3, COL7A1, COMT, COPA, COPB1, CORO1C, CORO2A, COX6A1, COX7A2, COX8A, CP, CPA3, CPD, CPE, CPOX, CPSF1, CR1, CRABP2, CREB3L1, CREBBP, CRH, CRHR2, CRK, CRMP1, CRYAA, CRYAB, CRYM, CSE1L, CSF3R, CSK, CSNK1G3, CSNK2A1, CSRP1, CSRP2, CSTA, CSTB, CTCF, CTNND1, CTPS1, CTSA, CTSE, CTSL, CTSO, CTSS, CTSZ, CUL1, CXCL10, CXCL12, CXCR4, CXCR6, CYB561D1, CYB5A, CYB5R3, CYBB, CYCS, CYP11A1, CYP19A1, CYP24A1, CYP2C8, CYP2D6, CYP2J2, CYP3A7, CYP4A11, CYP4B1, DAG1, DAP, DAPK1, DARS1, DBI, DBP, DCAF7, DCK, DCN, DCUN1D2, DDB2, DDC, DDOST, DDR1, DDR2, DDX5, DEFB1, DENND2A, DHCR24, DHFR, DHRSX, DHX34, DHX36, DLAT, DLD, DLG4, DLGAP4, DLL1, DMD, DMPK, DNAJB1, DNASE1L1, DNMT1, DPF2, DPP3, DPP4, DPP6, DPYD, DPYSL3, DR1, DRG2, DSG1, DST, DTWD2, DUSP1, DUSP10, DUSP6, DXO, ECE1, ECHS1, ECM1, EDEM1, EDN3, EDNRB, EEIG1, EFCAB11, EFNB3, EGR1, EGR3, EHHADH, EIF4B, EIF4G1, EIF4G2, EIF4H, EIPR1, ELANE, ELF1, ELK1, ELK3, ELK4, ELL, EMP3, ENG, ENO2, ENOSF1, EP300, EPB41, EPB42, EPCAM, EPHA1, EPHA7, EPHB1, EPN2, EPRS1, EPS8, ERBB3, ERCC2, ERCC5, ERLIN1, ERVH48-1, ESYT2, ETF1, ETFA, ETFB, ETS2, ETV5, ETV6, EVI2B, EXT2, F10, F11, F2RL2, F3, F5, F8, FABP4, FAM3A, FAM50A, FAM53B, FAS, FBN1, FBN2, FCER1G, FCGR2B, FCGR3A, FECH, FERRY3, FES, FGF1, FGF18, FGFR2, FGFR3, FGG, FGR, FIG4, FLOT2, FMO3, FMO5, FNBP4, FNTB, FOLR2, FOLR3, FOXA3, FOXF2, FOXJ1, FOXJ2, FOXO1, FPR2, FSTL1, FTH1, FURIN, FXR2, FXYD1, FXYD3, G6PC1, GAA, GABPB2, GABRA1, GABRA4, GABRB3, GABRG2, GADD45A, GALT, GAPDH, GARRE1, GART, GAS1, GATA2, GATA3, GBA1, GBE1, GBP2, GC, GCLC, GCLM, GDI1, GEM, GFI1B, GFPT1, GGT5, GLDC, GLI3, GLRX, GMFB, GMPR, GMPS, GNAI1, GNAI2, GNAI3, GNAL, GNAO1, GNAS, GNAT1, GNAZ, GNPDA1, GNRH1, GPC5, GPD2, GPI, GPLD1, GPM6A, GPM6B, GPR161, GPR162, GPR39, GPRC5A, GPX3, GRIK2, GRK2, GRK6, GRM3, GSPT1, GSTM4, GSTP1, GSTT1, GTF2A2, GTF2B, GTF2E2, GUCY1B1, GYPA, GYS1, GZF1, H2AJ, H3-3A, HAAO, HADHA, HADHB, HAGH, HAL, HARS2, HAT1, HAUS5, HBEGF, HBG1, HBZ, HCCS, HCK, HDAC2, HDAC5, HDDC2, HDLBP, HECA, HELZ, HERPUD1, HEXA, HGF, HGSNAT, HIRA, HIVEP1, HIVEP2, HK1, HLA-A, HLA-DPA1, HLA-DQA1, HLA-DQB1, HLA-DQB2, HLA-DRB1, HLCS, HMGA1, HMGB2, HMGCR, HMGCS2, HMOX2, HNMT, HNRNPDL, HOXA10, HOXD10, HP, HPCA, HPGD, HPRT1, HSD17B1, HSD17B4, HSP90B1, HSPA1A, HSPA8, HSPA9, HSPG2, HTR6, HTT, ID2, IDE, IDH3A, IDS, IFI16, IFI30, IFIT1, IFIT2, IFIT5, IFITM1, IFNGR2, IGF2, IGF2R, IGFBP1, IGFBP2, IGFBP3, IGFBP4, IL10RB, IL11, IL16, IL1B, IL1R2, IL1RN, IL32, IL33R, IL6, IMPDH1, INPP1, INSL4, INSR, IPCEF1, IPO5, IQCB1, IQCN, IREB2, IRF2, IRF4, ISL1, ITGA5, ITGA6, ITGA8, ITGAL, ITGAV, ITGAX, ITGB2, ITGB3, ITGB8, ITIH1, ITIH4, ITPK1, ITPKB, ITPR2, JCHAIN, JUND, KARS1, KCNB1, KCND1, KCNJ4, KCNJ8, KDELR3, KDSR, KIAA0040, KIF1A, KIF2A, KIT, KLF1, KLHL4, KLKB1, KMT2A, KMT2C, KPNA5, KRAS, KRT1, KRT10, KRT17, KRT18, KRT7, KRT8, KRT81, KYAT3, LAMA2, LAMB2, LAMP1, LARS2, LASP1, LBP, LBR, LCAT, LCP1, LGALS1, LGALS3, LIMK1, LIPA, LMAN1, LONRF1, LPAR6, LPIN1, LPL, LRBA, LRRC32, LSP1, LTA4H, LUM, LYRM2, M6PR, MAD2L1BP, MAG, MAGEA8, MAGED4, MAGEH1, MAN2A2, MAOA, MAOB, MAP1B, MAP2K6, MAP4, MAPK10, MAPK4, MAPK6, MAPK8IP2, MAPK9, MAPT, MARCKS, MARK3, MAT1A, MBP, MC1R, MCAM, MCC, MCF2, MCM2, MCM5, MCM6, MDH2, MDK, ME1, ME2, ME3, MECOM, MEF2A, MEIS2, MESD, MET, METAP2, METTL2B, MFAP1, MGAT1, MGAT2, MIA, MLANA, MLEC, MLH1, MLLT10, MME, MMP11, MMP12, MMP13, MMP2, MMP7, MMUT, MNDA, MORC3, MPP3, MPST, MPV17, MRC1, MRPL46, MRPS12, MRPS6, MSH3, MSH6, MSN, MSX1, MSX2, MT1X, MTIF2, MTOR, MTPAP, MTR, MTREX, MTTP, MVK, MXI1, MXRA7, MYB, MYC, MYCL, MYCN, MYL1, MYL4, MYL6, NAA25, NAGA, NAMPT, NAP1L4, NAPA, NAT1, NCAPD3, NCBP1, NCDN, NCKAP1L, NCOA3, NCSTN, NDP, NDST2, NDUFA1, NDUFS1, NECAP2, NEK3, NELFB, NF1, NF2, NFE2L1, NFKB2, NFU1, NFYB, NMT1, NNAT, NOC2L, NOSIP, NPLOC4, NPPA, NPR1, NPY1R, NQO1, NR2C1, NR4A1, NR4A2, NR4A3, NRIP1, NT5DC1, NT5E, NTRK3, NUBP1, NUCB1, NUCLEOLIN, NUDT1, NUMB, NUP153, NUP214, OAT, OCRL, OGDH, OMG, OPRL1, OSTC, OTUD4, OVGP1, OXTR, P2RY14, PABPC1, PALMD, PAM, PAOX, PAPOLA, PC, PCCA, PCCB, PCGF2, PCMT1, PCSK1, PCSK2, PCSK6, PCYOX1, PDCD11, PDE4B, PDGFRA, PDIA3, PDIA5, PDK4, PDPK1, PDYN, PECAM1, PEG10, PEX19, PEX2, PEX5, PEX6, PF4, PFKL, PFN2, PGA5, PGD, PHACTR1, PHKA1, PHKA2, PHKG2, PIGA, PIGU, PIK3R1, PIN1, PITPNA, PKIG, PLA2G2A, PLA2G5, PLAUR, PLCD1, PLCG2, PLOD1, PLP1, PLP2, PLS3, PMEL, PNPLA4, PNPLA6, POLA1, POLD3, POLR2B, POLR2G, POLR2K, POLR2L, POR, PPARD, PPBP, PPIB, PPM1A, PPOX, PPP1CB, PPP1R2, PPP2CB, PPP2R2A, PRCP, PRDX1, PRDX6, PRKACA, PRKAR2A, PRKCA, PRKCD, PRKCQ, PRKCSH, PRKCZ, PRL, PRMT2, PRORP, PRPS1, PRPS2, PRRC2A, PRRC2C, PRXL2B, PSAP, PSEN1, PSG11, PSMB2, PSMD5, PSMD8, PSME1, PTGER3, PTGER4, PTGS1, PTH, PTK2, PTPN12, PTPRE, PTPRN, PTPRR, PTPRU, PTS, PUDP, PVALB, PVRIG, PWP1, PYGL, QKI, RAB11A, RAB11FIP2, RAB27A, RAB2B, RAB33B, RAB35, RAB5C, RAB9A, RABGGTA, RABIF, RAD23B, RAF1, RANGAP1, RAP1B, RAP1GAP, RAP1GDS1, RARA, RASA1, RASSF2, RBBP4, RBL1, RBM25, RBMS1, RBP1, RCC1, RELB, RET, RETSAT, RFC1, RFC4, RFC5, RFX5, RGS3, RGS4, RGS8, RHAG, RHD, RHEB, RHO, RHOA, RHOB, RHOC, RIDA, RIMS2, RNASE4, RND3, RNF121, RNF141, RNF167, RNH1, ROM1, RP1L1, RPA1, RPA2, RPL15, RPL18, RPL24, RPL27, RPL32, RPL35A, RPL37A, RPL39L, RPL4, RPRD1A, RPS19, RPS26, RPS28, RPS4Y1, RPS7, RRAGA, RRAS2, RRS1, RUNX1, RXRB, RXRG, S100A11, S100A12, S100A13, S100A6, S100A8, S100P, SAA1, SACK1G, SAMHD1, SAT1, SATB1, SCN1B, SDC1, SDC2, SDC4, SDF2, SEC16A, SEC23A, SEC23B, SEC24C, SEC61B, SELE, SELENOP, SELL, SELP, SELPLG, SEMA4F, SEMA5B, SEPTIN5, SEPTIN6, SERPINA4, SERPINA5, SERPINA6, SERPINA7, SERPINB2, SERPINB6, SERPINC1, SERPINE1, SERPINF2, SERPING1, SERTAD2, SESN2, SF3B2, SF3B4, SFI1, SH2D4A, SH3BGRL3, SH3BP2, SHMT2, SIRT3, SLC13A3, SLC14A1, SLC17A1, SLC18A2, SLC1A3, SLC22A23, SLC25A1, SLC25A11, SLC25A4, SLC25A6, SLC2A2, SLC35A1, SLC35H1, SLC4A2, SLC5A1, SLC6A1, SLC6A8, SLC9A1, SLCO1A2, SMARCA1, SMARCA2, SMIM8, SMURF2, SMYD2, SNAP25, SNRPA, SNRPB, SNRPE, SNX17, SNX22, SOD1, SORT1, SOX10, SP2, SP3, SPAG5, SPARCL1, SPCS2, SPIB, SPIN2B, SPOCK1, SPP1, SPP2, SPRR1A, SPTSSA, SREBF2, SRPRA, SRSF1, SSB, SSBP1, SSBP4, SSR1, SST, SSTR1, ST6GAL1, STAR, STAT1, STAT5A, STAT6, STC1, STMN1, STOM, STRN3, STS, STX3, STX7, STXBP1, SULT1E1, SUOX, SUV39H2, SYK, SYMPK, SYNRG, TAB1, TACSTD2, TAF12, TAF4, TAGLN2, TALDO1, TAP1, TAS2R14, TBP, TC2N, TCF12, TCF4, TCL1A, TDO2, TEAD3, TEK, TENM2, TFAM, TFE3, TFF1, TFF3, TFPI, TGFA, TGFB2, TGFBI, TGFBR3, TGIF1, TGM2, THBS1, THBS4, THRA, THSD7A, THY1, TIA1, TIE1, TIMP1, TIMP3, TK2, TM4SF4, TMBIM6, TMED4, TMEM11, TMEM126A, TMEM183A, TMOD1, TMPO, TMSB4X, TNNI3K, TNPO2, TOB1, TOMM20, TOMM40, TOP1, TOP2A, TOP2B, TP53, TP53BP1, TPD52, TPR, TRIM21, TRIM32, TRIP10, TRIP11, TRNT1, TRPM1, TSFM, TSPAN4, TTBK1, TTC3, TTR, TUBA4A, TUBB3, TUT7, TWF1, TXN, TXNRD1, TYR, TYRP1, U2AF2, UBA1, UBA7, UBAP2L, UBE2A, UBE2B, UBE2K, UBE2R2, UBL3, UNG, UQCRC2, UQCRQ, UROS, USF2, USP7, USP8, UTRN, VAMP7, VARS1, VASP, VCAM1, VDR, VEGFA, VGLL4, VHL, VIL1, VLDLR, VPS26C, VPS35, VPS41, VPS72, VTN, WASF1, WBP2, WNT2, WNT5A, WT1, XBP1, XK, YAP1, YPEL1, YWHAH, YWHAZ, YY1, ZBTB17, ZFP36, ZFP36L2, ZFX, ZFYVE16, ZKSCAN1, ZMYM3, ZMYND11, ZNF133, ZNF136, ZNF16, ZNF195, ZNF208, ZNF33A, ZNF35, ZNF7, ZNF76, ZNF823, ZYX
